Gene lists read by software from the paper's tables and supplementary files (Rummagene). Names were converted to human gene symbols, whatever the organism studied; row order is not kept.

Genes (27): BCL2L1 CCND2 CDKN1A COL1A1 COL1A2 COL27A1 COL3A1 COL4A1 COL4A6 COL5A2 FGF11 GHR GNG5 IGF1 IGF1R IL6R INSR ITGA7 ITGB6 MYB NGF NRAS OSMR PRLR RPS6KB2 THEM4 TSC1
Column: tp2016131a.nxml--Gene_ID
Caption: (682) and let-7c (661). Pathway union analysis revealed a significant over-representation of 27 genes (**Table 2**)  Genes in the PI3K-Akt pathway under the regulation of let-7b and let-7cCOL1A1GHRPRLRITGB6MYBCCND2CDKN1ANGFITGA7IGF1ROSMRTHEM4IL6RCOL1A2TSC1COL3A1INSRBCL2L1GNG5RPS6KB2COL4A1COL27A1COL4A6COL5A2NRASFGF11IGF1

Paper: PMC5022079
